Source: Rummagene, which extracts columns of genes from supplementary tables. Genes are given as human symbols even where the study used another organism, and not in the table's order.

Genes (294): ABCD2, ACAP1, ADGRG5, AKNA, APBB1IP, APOBEC3C, APOBEC3D, APOBEC3F, APOBEC3G, APOBEC3H, APOL6, ARHGAP15, ARHGAP30, ARRDC5, ASMT, BATF, BCL11B, BCL2L14, BTLA, C16orf54, CARD11, CARMIL2, CCL17, CCL18, CCL19, CCL2, CCL22, CCL5, CCR2, CCR4, CCR5, CCR7, CCR8, CD160, CD180, CD1A, CD1B, CD1C, CD1E, CD2, CD200R1, CD207, CD226, CD244, CD247, CD27, CD28, CD38, CD3D, CD3E, CD3G, CD40LG, CD48, CD5, CD52, CD6, CD69, CD7, CD70, CD8A, CD8B, CD96, CDHR1, CFP, CLEC10A, CLNK, CMKLR1, COL6A5, CRTAM, CSF2, CSF2RB, CST7, CTLA4, CTSW, CXCL10, CXCL11, CXCL13, CXCL9, CXCR3, CXCR6, CXorf65, DCANP1, DHRS9, DHX58, DOCK2, DOCK8, DTHD1, EOMES, EXOC3L4, FASLG, FCER1A, FCRL3, FCRL6, FGL2, FLT3, FLT3LG, FOXP3, FYB1, GBP2, GBP4, GBP5, GBP7, GCSAM, GFI1, GNLY, GP1BA, GPR155, GPR171, GPR174, GPR18, GPR25, GPR31, GPR55, GRAP2, GTSF1L, GZMA, GZMB, GZMH, GZMK, GZMM, HEATR9, HSD11B1, HSH2D, ICAM3, ICOS, IDO1, IDO2, IFNG, IKZF1, IKZF3, IL12B, IL12RB1, IL15, IL15RA, IL16, IL18R1, IL18RAP, IL26, IL2RA, IL2RB, IL2RG, IL7R, IL9R, INPP5D, INSL3, IPCEF1, IRF8, ITGA4, ITGAD, ITGAL, ITGB7, ITK, JAKMIP1, JAML, KCNA3, KCNJ10, KIR2DL1, KIR2DL3, KIR2DL4, KIR2DS4, KIR3DL1, KIR3DL2, KLHL6, KLRB1, KLRC1, KLRC2, KLRC3, KLRC4, KLRD1, KLRF1, KLRG1, KLRK1, KXD1, LAG3, LAIR2, LAT, LCK, LCP1, LGALS2, LGALS3BP, LILRA4, LIME1, LPXN, LTA, LTB, LY9, MAP4K1, MCOLN2, MEF2B, MEI1, MEP1A, MMP25, MPEG1, NCKAP1L, NCR1, NCR3, NKG7, NLRC3, NOD2, P2RY10, P2RY8, PARP15, PATL2, PDCD1, PDCD1LG2, PEAK3, PIK3R5, PLA2G2D, PPP1R16B, PRF1, PRKCB, PRKCQ, PSTPIP1, PTPN22, PTPN6, PTPN7, PTPRCAP, PVRIG, PYHIN1, RAB33A, RAB37, RAC2, RASGRP1, RASSF5, RGL4, RHOH, RTP5, RUFY4, RUNX3, S1PR4, SAMD3, SARDH, SASH3, SCML4, SECTM1, SELL, SELPLG, SERPINB9, SH2D1A, SH2D1B, SH2D2A, SIRPG, SIT1, SLA2, SLAMF1, SLAMF6, SLAMF7, SLC15A3, SLC24A4, SLFN12L, SLFN14, SNAI3, SNX20, SP140, SPN, SPOCK2, SSTR3, STAT4, TAGAP, TAPBPL, TARP, TBC1D10C, TBX21, TESPA1, THEMIS, TIFAB, TIGIT, TIMD4, TMC8, TMIGD2, TNFRSF1B, TNFSF14, TNIP3, TOGARAM2, TRAF1, TRAF3IP3, TRAT1, TRIM69, TTC16, TTC24, TXK, UBASH3A, UBD, UTS2, VNN2, WDFY4, XCL1, XCL2, ZAP70, ZBP1, ZC3H12D, ZNF683, ZNF80, ZNF831
Column: Supplemental_Table_S3.xlsx-Supplemental_Table_S3-Supplemental_Table_S3_Aggregated_network_modules_of_inflammatory_pathway_with_good_patient_survival
Caption: 1 (PRF1), were coexpressed in the aggregated inflammation network associated with good patient survival (**Supplemental Table S3**)

Paper: PMC10691533
